Source: Rummagene, which extracts columns of genes from supplementary tables. Genes are given as human symbols even where the study used another organism, and not in the table's order.

Genes (2014): AACS, AAGAB, AATF, ABCA1, ABCC1, ABCC5, ABHD12B, ABHD8, ABITRAM, ABRACL, ACAD9, ACAP2, ACAT2, ACBD5, ACOT7, ACSBG2, ACTB, ACTG1, ACTG2, ACTL6A, ACTL6B, ACTR10, ACTR1A, ACTR2, ACTR3, ACTR3B, ACTR6, ACVR2A, ACVR2B, ADAM9, ADAMTS9, ADAT2, ADCYAP1, ADCYAP1R1, ADGRL2, ADH5, ADPGK, ADRM1, AFAP1, AFDN, AGA, AGO1, AGO4, AGPAT3, AGRN, AGT, AGTRAP, AHCY, AIMP1, AK1, AK9, AKAP1, AKAP12, AKAP6, AKIRIN2, ALCAM, ALDH18A1, ALDH5A1, ALDH9A1, ALDOC, ALG2, ALPK1, ALYREF, AMIGO2, AMPH, AMY1A, ANAPC15, ANGPTL2, ANK2, ANK3, ANKMY2, ANKRD11, ANKRD13A, ANKRD31, ANKRD44, ANP32E, ANXA6, AOPEP, AP1AR, AP1S2, AP2M1, AP3M2, AP5S1, APBA2, APBB2, APLP2, APMAP, APOA1, APOO, APP, ARF1, ARF4, ARFIP1, ARG2, ARHGAP22, ARHGAP5, ARHGDIA, ARHGDIB, ARHGEF12, ARHGEF9, ARID3A, ARID4B, ARL1, ARL14EP, ARL3, ARL4C, ARL5B, ARL6, ARL6IP1, ARL6IP5, ARL8A, ARMH3, ARNT, ARPC1A, ARPC2, ARPC3, ARPP19, ARPP21, ARRDC2, ARVCF, ARX, ASAP2, ASB5, ASCL1, ASF1A, ASNS, ASPM, ASPSCR1, ASS1, ATAD1, ATAD2B, ATF3, ATF4, ATL1, ATP13A3, ATP1A1, ATP1B1, ATP1B3, ATP23, ATP2A2, ATP2B1, ATP2B4, ATP5F1B, ATP5IF1, ATP5MC1, ATP5MC3, ATP6AP2, ATP6V0A1, ATP6V0B, ATP6V0C, ATP6V0E2, ATP6V1A, ATP6V1B2, ATP6V1C1, ATP6V1D, ATP6V1E1, ATP6V1G1, ATP6V1H, ATRX, AUH, AVP, AZIN1, B3GAT2, B3GNT2, B3GNT5, B4GALT3, BAG2, BAG3, BAMBI, BARD1, BASP1, BAZ2B, BBX, BCL11A, BCL2, BCL2L1, BCL2L10, BECN1, BHLHE22, BHLHE23, BICD1, BID, BIN1, BIRC5, BLCAP, BLOC1S4, BLOC1S5, BLTP1, BLTP2, BMI1, BNIP3L, BORCS8, BPGM, BPIFB2, BRD1, BRI3, BRINP1, BRIX1, BRSK2, BSG, BSX, BTBD1, BTBD10, BTBD17, BTBD3, BTBD8, BTG1, BTG2, BUB1, BUB1B, BUB3, BUD13, BZW2, C11orf58, C12orf75, C14orf132, C15orf61, C1QL2, C1QTNF4, C3orf70, C5orf24, C9orf78, CA10, CAB39, CAB39L, CABP1, CACNA1D, CACNA2D1, CACNG5, CADM1, CADM2, CALB2, CALM1, CALM2, CALML4, CAMK2N1, CAMK2N2, CAMKMT, CAND1, CAPZA1, CARNMT1, CASK, CASP3, CASS4, CASTOR2, CAVIN4, CBFA2T3, CBLB, CBLN1, CBX3, CBX4, CCDC137, CCDC66, CCDC80, CCDC88A, CCDC88C, CCDC92, CCDC93, CCN1, CCN2, CCND1, CCND2, CCNG2, CCNI, CCNL2, CCT2, CCT6A, CCT7, CD164, CD276, CD47, CDC20, CDC25B, CDC34, CDC37L1, CDC42, CDC42BPB, CDC42EP3, CDC42SE2, CDC5L, CDCA3, CDCA4, CDCA7, CDH11, CDH12, CDH13, CDH15, CDH2, CDK1, CDK10, CDK11A, CDK2AP1, CDK6, CDKAL1, CDKN1B, CDO1, CDV3, CELF2, CENPA, CENPF, CENPV, CENPW, CEP131, CEP170, CEP43, CEP70, CERCAM, CERK, CETN2, CFAP210, CFL2, CHAC1, CHAF1A, CHCHD3, CHD5, CHD7, CHGA, CHGB, CHL1, CHMP1B, CHMP4B, CHMP5, CHRAC1, CHRDL1, CHRNA4, CHST1, CHST15, CHST8, CIB1, CINP, CIRBP, CISD1, CITED4, CKAP2, CKAP4, CKB, CLASP1, CLCN3, CLMP, CLNS1A, CLSTN1, CLTA, CLTB, CLTC, CLVS1, CLVS2, CMPK1, CNIH4, CNMD, CNOT4, CNOT7, CNP, CNPY2, CNR1, CNRIP1, CNTN1, CNTN2, COA3, COA7, COG6, COL5A1, COMMD1, COMMD10, COMMD7, COPE, COPS4, COPS8, CORO1C, COTL1, COX20, COX5A, COX7B, COX7C, COXFA4, CPE, CPEB1, CPLX1, CPNE2, CPNE4, CPSF3, CR1L, CRACD, CRCP, CREB3, CREB3L2, CRHBP, CRNKL1, CRTAP, CRYBB2, CRYM, CSDC2, CSNK1E, CSNK1G1, CSTF3, CTBP1, CTBP2, CTDSPL, CTNNB1, CTSC, CTSD, CTSV, CTTNBP2, CXCR4, CXXC5, CYB5A, CYB5R3, CYCS, CYP51A1, CYRIB, DAAM1, DAB1, DACH1, DAD1, DAG1, DARS1, DBI, DBNDD1, DBX1, DCBLD2, DCLK1, DCP2, DCPS, DCTD, DCTN3, DCX, DCXR, DDC, DDIT3, DDX17, DDX23, DDX3X, DDX46, DDX5, DDX51, DEK, DEPDC1B, DGCR6, DGKH, DGUOK, DHCR24, DHX36, DIP2C, DIXDC1, DKK3, DLC1, DLGAP4, DLGAP5, DLL1, DLX1, DLX2, DLX5, DLX6, DNAAF9, DNAJA1, DNAJC1, DNAJC15, DNAJC17, DNAJC2, DNAJC3, DNAJC5, DNAJC6, DNASE2B, DNER, DNM1, DNMT3A, DNPEP, DPCD, DPM2, DPYSL2, DPYSL3, DPYSL4, DRAXIN, DRG1, DRG2, DST, DSTN, DTD2, DTNBP1, DUSP1, DUSP10, DUSP14, DUSP19, DUT, DYNC1H1, DYNC1I1, DYNLL2, DYNLRB1, DYNLT1, EAF2, EBF2, EBF3, ECI2, EDF1, EEA1, EED, EEF1A1, EEF1A2, EEF1B2, EEF1D, EEF2, EEF2KMT, EFHD1, EFTUD2, EGLN1, EHBP1, EHD3, EHMT1, EIF1, EIF1AY, EIF2AK3, EIF2S2, EIF3E, EIF3F, EIF4A2, EIF4B, EIF4E, EIF4EBP2, EIF4G2, EIF5, EIF5A2, EIF5B, EIPR1, ELAVL2, ELAVL4, ELMO1, ELMOD1, ELMOD2, ELOF1, ELOVL5, EMC6, EMC8, EMG1, EN1, EN2, ENAH, ENC1, ENHO, ENO1, ENPP2, ENY2, EOMES, EP400, EPB41, EPB41L4A, EPDR1, EPHA3, EPHA5, EPHA7, EPHB1, EPHB2, EPS15, ERC1, ERC2, ERH, ERMARD, ERP29, ERP44, ESRRG, ETFA, ETV5, EVL, EVX1, EWSR1, EXOC1, EXOC3, EXOC5, EXOC7, EXOSC3, EYA2, EZR, FABP3, FABP5, FABP6, FABP7, FADS1, FAIM2, FAM107B, FAM114A2, FAM133B, FAM163B, FAM171B, FAM177A1, FAM20B, FAM89A, FARS2, FASN, FAT1, FAU, FBLN1, FBXL16, FBXL2, FBXO45, FBXO9, FBXW7, FDFT1, FDPS, FEN1, FERMT2, FERRY3, FEZ1, FEZF2, FGD4, FGF12, FGF13, FGFR1, FGFR3, FHL2, FHL3, FHOD3, FKBP11, FKBP14, FKBP4, FLOT2, FNBP1L, FNDC3A, FOCAD, FOS, FOXA1, FOXA2, FOXP2, FRMD3, FSTL1, FSTL4, FUBP1, FUBP3, FUS, FXR1, FXYD6, FYTTD1, FZD3, G3BP1, GABARAPL1, GABARAPL2, GABPA, GABRG2, GAD1, GAD2, GADD45A, GADD45B, GADD45G, GAL, GALNT3, GALNT9, GAP43, GAPDH, GBF1, GBX2, GCNA, GDI2, GEMIN2, GEMIN4, GFPT2, GFRA1, GFRA2, GLCCI1, GLDC, GLRA2, GLRX3, GLRX5, GLS, GLT8D1, GLUD1, GNAI3, GNAQ, GNAZ, GNB1, GNE, GNG10, GNG13, GNG2, GNG4, GNG5, GOLGA7, GOLIM4, GOLT1B, GOT1, GPALPP1, GPATCH11, GPBP1, GPC1, GPHN, GPI, GPM6A, GPM6B, GPR107, GPR137B, GPR149, GPR22, GPR37, GPR85, GPX4, GRB10, GREB1, GREB1L, GRIA2, GRIA4, GRK3, GRK5, GRM3, GSE1, GSK3B, GSR, GTF2F2, GTF2H2, GTF3A, GTPBP4, H2AZ1, H2AZ2, H3-3B, H3-5, HACD2, HAT1, HAUS3, HCCS, HCRT, HDAC1, HDAC2, HDGF, HDGFL3, HDLBP, HECW2, HELLS, HERC2, HERPUD1, HES4, HES5, HHLA2, HIF1A, HIGD1A, HINT3, HJURP, HK1, HMBS, HMGB1, HMGB2, HMGB3, HMGCR, HMGCS1, HMGN1, HMGN4, HMGN5, HNRNPA1, HNRNPA3, HNRNPAB, HNRNPH2, HNRNPH3, HNRNPM, HNRNPR, HNRNPU, HOMER2, HOOK3, HPCAL1, HS6ST2, HSBP1, HSD17B12, HSP90AA1, HSP90AB1, HSP90B1, HSPA2, HSPA5, HSPA8, HSPB9, HSPD1, HSPE1, HTATIP2, HTD2, HTRA1, IAPP, ICA1, ID1, ID2, ID3, ID4, IDH1, IDH2, IER3IP1, IFI27L2, IFRD1, IFT20, IFT27, IFT52, IGF2BP3, IGF2R, IGFBP2, IGFBP7, IGSF21, IGSF9, IL1RAPL2, ILF2, ILF3, IMP4, INIP, INPP5A, INPP5F, INPP5K, INSIG1, INTS12, INTS7, IPPK, IQCK, IQGAP2, IREB2, ISCA1, ISL1, ISLR2, ITFG1, ITGB5, ITM2A, ITM2C, ITPA, JAG1, JAM3, JARID2, JKAMP, JMJD1C, JPT1, JPT2, JUN, KANK1, KARS1, KATNAL1, KAZN, KCNAB1, KCNH6, KCNIP4, KCNJ5, KDELR2, KDM3A, KHDRBS1, KHDRBS2, KIAA0232, KIAA0319, KIAA1191, KIDINS220, KIF15, KIF16B, KIF1A, KIF1B, KIF21A, KIF21B, KIF26A, KIF2A, KIF4A, KIF5A, KIF5C, KIFAP3, KLC1, KLF10, KLF6, KLHL36, KLHL5, KLHL7, KLHL9, KMT5B, KNSTRN, KPNA2, KPNA3, KPNA4, KPNA6, KRIT1, LAMB1, LAMP5, LAMTOR2, LAMTOR5, LAPTM4A, LAPTM4B, LARP4, LARP7, LASP1, LBH, LCLAT1, LDAH, LDHA, LDHB, LFNG, LGALSL, LHFPL6, LHX8, LIFR, LIMA1, LIMD2, LIN28B, LIN7C, LLPH, LMAN1, LMAN2, LMO1, LMO2, LMO3, LMO4, LMX1B, LNPK, LONP1, LPAR4, LPL, LRP11, LRRC42, LRRC4C, LRRC8B, LRRFIP2, LRRN1, LSM5, LSP1, LSS, LTA4H, LYAR, LYRM4, LYSMD3, LZIC, LZTFL1, LZTS1, MAB21L1, MACIR, MACO1, MACROH2A1, MACROH2A2, MAFA, MAFB, MAGI3, MAGOHB, MAK16, MAN2B2, MAP1A, MAP1B, MAP1LC3A, MAP2, MAP2K1, MAP2K5, MAP3K5, MAP3K7, MAP4K4, MAP6, MAP7D2, MAP7D3, MAPDA, MAPK1, MAPK10, MAPK1IP1L, MAPK6, MAPK8, MAPK9, MAPRE1, MAPRE2, MAPT, MARCKS, MARCKSL1, MAT2B, MATR3, MCAM, MCF2L, MCF2L2, MCM2, MCRS1, MDGA1, MDK, MED10, MED19, MED28, MEIS2, METAP1D, METTL5, METTL6, MFAP2, MFAP3, MGAT4A, MGME1, MGRN1, MIA3, MIB1, MID1, MID1IP1, MIF4GD, MIMS2, MINDY1, MINDY3, MIPOL1, MIX23, MKI67, MKLN1, MLX, MMD, MMP24, MPHOSPH6, MRAS, MRE11, MRPL1, MRPL14, MRPL28, MRPL30, MRPL32, MRPL43, MRPL51, MRPL57, MRPL58, MRPL9, MRPS10, MRPS12, MRPS16, MRPS18C, MRPS21, MRPS22, MRPS26, MRPS33, MRPS6, MRTO4, MSMO1, MSN, MT-ATP6, MT-CO1, MT-CO2, MT-CO3, MT-CYB, MT-ND1, MT-ND3, MT-ND4, MT-ND5, MT-ND6, MT3, MTA1, MTCL2, MTCL3, MTF2, MTFP1, MTG2, MTHFD2, MTHFR, MTMR2, MTPN, MTSS1, MTUS1, MTX2, MVB12A, MVB12B, MVD, MXD4, MXI1, MXRA7, MYCBP2, MYCL, MYCN, MYH10, MYH9, MYL4, MYLK, MYO1B, MYO3A, MYO9B, MYT1, MYT1L, N4BP3, NAA35, NAB1, NACAD, NAIF1, NANOS1, NAP1L1, NAPB, NASP, NAV2, NAV3, NAXD, NBEAL1, NCALD, NCAM1, NCAN, NCAPH, NCK2, NCKAP5, NCOA7, NCOR2, NCS1, NDC1, NDC80, NDE1, NDRG1, NDUFA10, NDUFA13, NDUFA5, NDUFAF2, NDUFAF4, NDUFC2, NDUFS5, NDUFS7, NDUFS8, NEFL, NEFM, NEK6, NELFB, NELL2, NEO1, NETO2, NEURL1, NEUROD1, NEUROD4, NEUROG1, NFASC, NFE2L1, NFRKB, NFS1, NHLH1, NICOL1, NIN, NIP7, NIPA1, NIPSNAP3A, NKAIN1, NKAIN2, NKAIN3, NKAIN4, NKAP, NKX2-1, NKX2-2, NKX2-4, NKX6-2, NLN, NME2, NME3, NMRK2, NMT2, NOB1, NOC3L, NOC4L, NOP14, NOP2, NOP56, NOP58, NOTCH1, NOTCH2, NOVA1, NPB, NPTN, NPY, NR2E1, NR2F2, NR5A1, NR6A1, NRCAM, NREP, NRIP1, NRN1, NRN1L, NRP1, NRXN1, NRXN3, NSDHL, NSG1, NSG2, NSMCE3, NSRP1, NT5C3A, NT5DC2, NTAN1, NTM, NTNG1, NUAK1, NUCKS1, NUCLEOLIN, NUDCD1, NUDCD2, NUDT1, NUDT16L1, NUDT7, NUMB, NUP205, NUP93, NUSAP1, NVL, OAT, OAZ2, ODF2, OGA, OLA1, OLFM1, OLFML3, OLIG2, ONECUT1, ORC6, OSBPL2, OSBPL5, OSBPL6, OSTF1, OTP, OTULINL, OXT, PAAF1, PACSIN2, PAFAH1B1, PAFAH1B2, PAIP1, PAK1, PAK3, PALD1, PALM, PALM2AKAP2, PANK1, PAPSS1, PARD3B, PARK7, PARP1, PARP16, PAX6, PBK, PBX3, PCBD1, PCBP4, PCDH9, PCDHGA2, PCGF6, PCLO, PCMT1, PCMTD1, PCNA, PCNT, PCSK2, PCSK5, PDCD4, PDCD5, PDE5A, PDE6D, PDE6G, PDHA1, PDHB, PDIA3, PDIA6, PELI2, PENK, PEPD, PEX5, PFDN4, PFDN6, PFKP, PFN2, PGAM1, PGP, PGRMC1, PHACTR1, PHACTR3, PHB1, PHF14, PHF21A, PHIP, PHLDA2, PHLDB2, PHRF1, PHYHIPL, PIGBOS1, PIGS, PIK3R1, PIN4, PIP4K2A, PIP4P2, PISD, PITHD1, PITX2, PKIA, PLAAT1, PLCB4, PLCXD3, PLEKHA1, PLEKHA5, PLEKHB2, PLK2, PLK3, PLPP1, PLPPR1, PLPPR3, PLS3, PLXNC1, PMM2, PMVK, PNISR, PNO1, PNRC1, POC5, PODXL, POLA1, POLD2, POLD3, POLE3, POLR1F, POLR2B, POLR2F, POLR2H, POLR3A, POMC, POMGNT2, POU2F1, POU3F2, POU3F4, PPA2, PPAT, PPDPF, PPFIA2, PPFIBP1, PPID, PPIF, PPM1E, PPM1G, PPP1R17, PPP1R8, PPP1R9B, PPP2R3C, PPP2R5C, PPP2R5E, PPP3R1, PPP4R3B, PPP6R3, PPWD1, PRDM8, PRDX1, PRDX4, PRELID1, PRELID3A, PREP, PRKAR1A, PRKAR1B, PRKAR2B, PRKCI, PRLR, PRMT3, PRNP, PROX1, PRP4K, PRPF38B, PRRC2C, PRRG1, PRTG, PSAT1, PSEN1, PSIP1, PSMA3, PSMA4, PSMA6, PSMA7, PSMB1, PSMB2, PSMB4, PSMB6, PSMC1, PSMC2, PSMC5, PSMD4, PSMD6, PSME3IP1, PSMF1, PSMG1, PTCD2, PTK7, PTMS, PTN, PTP4A1, PTPN5, PTPN9, PTPRA, PTPRG, PTPRN, PTPRN2, PTPRO, PTPRZ1, PTRH2, PTTG1IP, PTTG2, PWWP2A, PXYLP1, PYGL, QPCT, QSER1, R3HDM2, RAB10, RAB11A, RAB11B, RAB12, RAB15, RAB1A, RAB26, RAB2A, RAB30, RAB33A, RAB33B, RAB34, RAB39B, RAB3B, RAB3C, RAB41, RAB5A, RAB5C, RAB6A, RAB8A, RABEP1, RAC1, RAC3, RACK1, RAD23A, RAD51, RALA, RALB, RALGPS2, RAN, RANBP1, RAP1B, RAP1GDS1, RAPGEF1, RASA2, RASA3, RASD1, RASEF, RASSF2, RAX, RB1, RBFOX2, RBM12, RBM17, RBM18, RBM24, RBM38, RBM39, RBM48, RBMXL1, RCBTB1, RDH10, REEP1, REEP5, RERE, RETREG1, REXO1, RFX3, RFXAP, RGS17, RGS20, RGS3, RHOA, RHOB, RHOU, RIDA, RILPL2, RIMS2, RIOK1, RIOK3, RIT1, RMDN1, RND3, RNF11, RNF13, RNF150, RNF166, RNF185, RNF220, RNH1, RNMT, ROBO1, ROBO2, ROMO1, RPAP1, RPF2, RPIA, RPL10A, RPL11, RPL12, RPL13, RPL14, RPL15, RPL17, RPL19, RPL21, RPL22, RPL22L1, RPL23, RPL23A, RPL24, RPL26L1, RPL27, RPL27A, RPL29, RPL3, RPL30, RPL31, RPL32, RPL34, RPL35, RPL35A, RPL36, RPL36AL, RPL37, RPL37A, RPL38, RPL39, RPL5, RPL6, RPL7, RPL7A, RPL7L1, RPL8, RPL9, RPLP0, RPLP1, RPLP2, RPP25L, RPRM, RPS10, RPS11, RPS12, RPS13, RPS14, RPS15, RPS15A, RPS16, RPS17, RPS19, RPS2, RPS20, RPS21, RPS23, RPS24, RPS25, RPS26, RPS27, RPS27A, RPS28, RPS3, RPS3A, RPS4X, RPS6, RPS7, RPS8, RPSA2, RRAGB, RRM1, RRM2, RRN3, RRP12, RRP15, RRP7A, RRP9, RSF1, RSL24D1, RSRP1, RTN1, RTN4, RUSC2, RUVBL1, RUVBL2, RWDD1, RYK, S100A6, S1PR1, SALL1, SALL4, SAMD12, SASS6, SAT1, SAXO6, SBDS, SCAF11, SCAMP5, SCARB2, SCD5, SCG2, SCG3, SCG5, SCN2A, SCN3A, SCN3B, SCN9A, SCRN1, SCUBE1, SDAD1, SDC3, SDC4, SDCBP, SDF2, SDF2L1, SDK1, SDK2, SEC11A, SEC14L1, SEC31A, SEC61B, SEC61G, SEC63, SELENOK, SEM1, SEMA3A, SEMA3F, SEMA6A, SERBP1, SERINC1, SERPINI1, SETBP1, SEZ6L, SFPQ, SFRP1, SFRP2, SGF29, SGTA, SH3BGRL, SH3BGRL3, SH3BP5, SHH, SHISA2, SHISAL2A, SHROOM2, SHTN1, SIAH3, SIK1, SIM1, SINHCAF, SIPA1L1, SIPA1L2, SIRT1, SIVA1, SIX3, SIX6, SKI, SKP1, SLC12A2, SLC16A3, SLC16A9, SLC17A6, SLC18B1, SLC24A2, SLC25A12, SLC25A22, SLC25A3, SLC25A39, SLC25A5, SLC25A6, SLC2A14, SLC30A4, SLC30A5, SLC32A1, SLC35B1, SLC35E2B, SLC39A11, SLC39A6, SLC4A1AP, SLC4A3, SLC4A8, SLC6A1, SLC7A6OS, SLIT1, SLIT2, SMAD1, SMAD5, SMAP2, SMARCA5, SMARCC1, SMARCD1, SMC2, SMC3, SMC4, SMC5, SMCHD1, SMG6, SMIM7, SMOC1, SMS, SNAI1, SNAP25, SNAP29, SNAP91, SNCA, SNCB, SNCG, SNRNP25, SNRNP27, SNRNP40, SNRPD1, SNRPE, SNRPF, SNRPG, SNTA1, SNU13, SNX12, SNX3, SOCS4, SOD1, SOX1, SOX11, SOX14, SOX21, SOX5, SOX6, SOX8, SOX9, SP3, SP8, SP9, SPAG5, SPAG9, SPARC, SPATS2, SPC25, SPHKAP, SPINK2, SPOCK3, SPON1, SPOUT1, SPPL2A, SPRYD7, SPSB4, SPTAN1, SPTBN1, SPTSSA, SQLE, SRA1, SRGAP1, SRP54, SRPK2, SRRD, SRRM3, SRSF11, SRSF3, SRSF4, SRSF5, SRXN1, SS18L1, SSBP1, SSBP2, SSBP3, SST, SSX2IP, ST18, ST6GAL1, STARD3NL, STARD4, STAU1, STAU2, STK16, STK26, STK32C, STK38L, STMN1, STMN2, STMN3, STMP1, STOM, STRADA, STRN3, STX12, STX17, STX18, STX7, SUCLA2, SUCLG2, SULT4A1, SUMO3, SUPT4H1, SURF4, SV2B, SVIP, SYF2, SYNCRIP, SYNE1, SYNE2, SYNPR, SYT1, SYT11, SYT12, SYT14, SYT4, TAB3, TAC1, TACC3, TACR3, TAF1A, TAF3, TAGAP, TAGLN3, TANGO6, TAX1BP1, TBC1D14, TBC1D25, TBC1D8, TBC1D9, TBCA, TBL1X, TBL1XR1, TCEANC2, TCERG1, TCERG1L, TCF12, TCF3, TCF7L2, TCP1, TCTN3, TEAD1, TEKT1, TENM1, TENM2, TENM3, TERF2, TERF2IP, TFAP2B, TFAP2D, TFDP2, TGFB2, THAP5, THBS1, THOC2, THYN1, TIMM10, TIMM17A, TIMM21, TIMM44, TIMP2, TIMP3, TIPARP, TJP2, TK1, TKT, TLE1, TLE4, TLK1, TLN2, TM2D2, TM7SF2, TMA16, TMED10, TMED7, TMEFF1, TMEFF2, TMEM131, TMEM132A, TMEM141, TMEM150C, TMEM163, TMEM263, TMEM35A, TMEM38A, TMEM39B, TMEM47, TMEM52, TMEM53, TMEM63C, TMEM65, TMOD2, TMOD3, TMSB15B, TMSB4X, TMTC3, TNFRSF19, TOMM7, TOP1, TOP2A, TOP2B, TOX, TOX3, TP53I11, TP53INP1, TPD52, TPK1, TPM3, TPMT, TPPP, TPR, TPRG1L, TPST1, TPT1, TPX2, TRAF5, TRAM1, TRAPPC2, TRAPPC4, TRARG1, TRIB2, TRIM2, TRIM37, TRIM9, TRMT10C, TSC22D3, TSG101, TSN, TSNARE1, TSPAN13, TSPAN3, TSPAN6, TSPAN7, TSTD3P, TTLL1, TTYH2, TTYH3, TUBA1A, TUBA1B, TUBA1C, TUBA3E, TUBB2A, TUBB2B, TUBB4B, TWF1, TWSG1, TXLNA, TXN, TXNDC5, TXNDC9, TYRO3, TYW3, UBA52, UBB, UBC, UBE2B, UBE2D1, UBE2E2, UBE2H, UBE2N, UBE2Q2, UBE2QL1, UBE2V2, UBL3, UBTD2, UBXN4, UCK1, UFM1, UGT8, UHRF1, UNC50, UNG, UPF3B, UQCR10, USP1, USP25, VAMP4, VAPA, VAPB, VAV3, VAX1, VCAN, VDAC1, VDAC2, VDAC3, VEGFA, VEGFD, VIM, VIP, VLDLR, VMA12, VPS13C, VPS18, VPS25, VPS29, VPS35, VPS41, VRK1, VSNL1, VSTM2L, VTA1, VTN, WAS, WASF3, WASL, WBP11, WDFY2, WDR12, WDR18, WDR4, WDR41, WDR47, WDR48, WDR53, WDR76, WFDC1, WLS, WSB1, WSCD1, XBP1, XPNPEP1, XPR1, XRN1, YBX1, YBX3, YIPF2, YIPF4, YIPF5, YPEL1, YPEL2, YRDC, YTHDC1, YWHAB, YWHAE, YWHAG, YWHAH, YWHAQ, YWHAZ, ZBED1, ZBTB1, ZBTB38, ZC3H12C, ZC3H13, ZC3H6, ZCCHC13, ZCCHC17, ZDHHC17, ZEB1, ZEB2, ZFAND2A, ZFAND2B, ZFAND3, ZFAND6, ZFC3H1, ZFHX3, ZFHX4, ZFP91, ZFYVE1, ZFYVE21, ZMYND11, ZMYND8, ZNF207, ZNF326, ZNF423, ZNF511, ZNF521, ZNF532, ZNF593, ZNF804A, ZYX
Column: NIHMS1772774-supplement-8.xlsx-TableS7-HH18_20-gene
Caption: all postmitotic neural precursors, and separately clustered these to identify cell-type-specific markers (Figure 6A; **Table S7**)

Genes (1790): AATF, ABCA2, ABCE1, ABHD14B, ABL1, ABRACL, ACAA2, ACAD9, ACAT1, ACAT2, ACBD7, ACKR3, ACOT13, ACSL1, ACSL3, ACTB, ACTC1, ACTG1, ACTL6A, ACTR6, ACVR1, ACVR2A, ACVR2B, ADAM9, ADAMTS17, ADAMTS3, ADAMTS9, ADD3, ADGRG1, ADGRL2, ADH5, ADSL, ADSS2, AEBP2, AFDN, AGRN, AGTRAP, AHCYL1, AHCYL2, AHSA1, AIDA, AIMP1, AIMP2, AJAP1, AK6, AKAP12, AKAP8L, AKAP9, AKIRIN2, AKR1A1, ALAD, ALCAM, ALDH7A1, ALDH9A1, ALDOC, ALG6, ALYREF, ANAPC16, ANK3, ANKRD11, ANKRD13A, ANKRD39, ANLN, ANO3, ANO5, ANOS1, ANP32B, ANP32E, ANTKMT, ANXA11, ANXA2, AP1S3, AP3M1, AP3M2, AP3S1, AP5S1, APBA2, APC, APELA, API5, APLP2, APOA1, APOC3, APP, AQP11, ARCN1, ARFIP2, ARG2, ARGLU1, ARHGAP11A, ARHGAP18, ARHGAP26, ARHGEF26, ARID3A, ARL3, ARL4A, ARL4C, ARL5B, ARL6IP1, ARL6IP5, ARPC3, ARPC4, ARVCF, ASAH1, ASAP2, ASCC1, ASCC3, ASF1A, ASNSD1, ASPM, ASS1, ASTL, ATAD2, ATAD3A, ATF3, ATF4, ATF7IP, ATG101, ATIC, ATL1, ATOH8, ATP11C, ATP1A1, ATP1B1, ATP2B1, ATP5F1B, ATP5F1D, ATP5MC1, ATP5MC3, ATP5ME, ATP5PB, ATP6V0B, ATP6V0C, ATP6V1A, ATRX, AURKA, AURKAIP1, AZIN1, B2M, B3GNT5, B3GNT7, B4GALT3, BAG3, BAK1, BASP1, BAZ2B, BBX, BCAP29, BCL2L10, BEGAIN, BET1, BFSP2, BICD2, BID, BIRC5, BLOC1S2, BLOC1S5, BMP2, BMS1, BORA, BPIFB3, BPNT2, BRD8, BRINP1, BRIX1, BSG, BTBD17, BTF3, BTF3L4, BTG1, BTG2, BUB1, BUB1B, BUB3, BUD13, BUD23, BZW1, C1D, C1QBP, C5orf24, C9orf78, C9orf85, CA2, CA9, CADM1, CALD1, CALM1, CALM2, CALR, CAMLG, CAMSAP1, CANX, CAPN10, CAPN11, CAPRIN1, CAPZB, CASC3, CASK, CASP3, CASP8AP2, CASTOR2, CAT, CBFB, CBX1, CBX3, CC2D2A, CCDC12, CCDC125, CCDC126, CCDC137, CCDC149, CCDC171, CCDC25, CCDC59, CCDC80, CCDC86, CCDC88A, CCDC88C, CCDC91, CCN1, CCNB2, CCNB3, CCND1, CCNE2, CCNF, CCNH, CCNL1, CCT2, CCT5, CCT6A, CCT8, CD164, CD24, CD276, CD47, CD63, CD81, CD9, CD99, CDC20, CDC25B, CDC27, CDC40, CDC42BPB, CDC5L, CDC6, CDC73, CDCA3, CDCA7L, CDH1, CDH11, CDH2, CDK1, CDKN1B, CDR2, CDV3, CEBPZ, CELF1, CENPE, CENPF, CENPH, CENPN, CENPT, CENPU, CENPW, CEP104, CEP170, CEP55, CER1, CETN1, CETN2, CFC1, CFD, CFL2, CGAS, CGNL1, CHAC2, CHD2, CHD9, CHGA, CHIC2, CHID1, CHMP5, CHRD, CHRNA4, CHRNA5, CHST15, CIAPIN1, CIRBP, CISD2, CKAP2, CKAP5, CLDN1, CLDN3, CLEC3B, CLINT1, CLIP1, CLMP, CLSTN1, CLTA, CLTB, CLTC, CMTM8, CNIH4, CNPY3, CNTN2, CNTN3, CNTN4, CNTNAP1, COA5, COBL, COL1A1, COL4A1, COL4A2, COLEC12, COMMD4, COMT, COPG2, COPS8, COPS9, COQ8B, COTL1, COX5B, COX6C, COX7A2, COX7C, COXFA4, CPLX3, CPM, CPNE2, CPPED1, CREB3L2, CREBBP, CRHBP, CRLF1, CRNN, CROT, CRY1, CSDE1, CSNK1A1L, CSNK1E, CSNK2A2, CSRP2, CSTB, CTCFL, CTDP1, CTH, CTNNA1, CTNNAL1, CTNNB1, CTNNBL1, CTSV, CUTC, CWC15, CWC27, CXCR4, CYCS, CYP26A1, CYP51A1, CYRIA, CYRIB, CYTL1, DAAM1, DAB1, DAD1, DAG1, DAP, DARS1, DBNDD1, DBX1, DCTN3, DCUN1D2, DCX, DDIT4, DDR1, DDX24, DDX27, DDX3X, DDX46, DDX5, DENR, DEPDC1, DEPDC1B, DGCR6, DGUOK, DHCR24, DHFR, DHRS11, DHRS3, DHRS7, DHX29, DHX37, DIAPH3, DICER1, DKC1, DLGAP5, DLX2, DLX5, DLX6, DMD, DNAJA1, DNAJA2, DNAJA4, DNAJB14, DNAJC1, DNAJC2, DNAJC3, DNAJC7, DNAJC8, DNAJC9, DNAL4, DNASE2B, DNMT3A, DNPEP, DPCD, DPY30, DPYSL2, DPYSL4, DRAXIN, DRD4, DSCC1, DSN1, DSTN, DUSP1, DUSP14, DUT, DYNC1H1, DYNC1I1, DYNC2I1, DYNLRB1, DYNLT1, EBF3, EBNA1BP2, ECT2, EDC3, EDF1, EDNRB, EEF1A1, EEF1B2, EEF2, EFCAB10, EFNB2, EGLN3, EHBP1, EHD4, EHMT1, EIF1, EIF2B1, EIF2B2, EIF2B4, EIF2S1, EIF2S2, EIF3A, EIF3D, EIF3G, EIF3J, EIF3K, EIF4A2, EIF4A3, EIF4E2, EIF4EBP1, EIF4G2, EIF4H, EIF5, EIF5B, ELAVL1, ELMO1, ELOVL7, ELP4, EMB, EMC3, EMG1, EMILIN2, EMX2, ENO1, ENY2, EPAS1, EPB41L5, EPC1, EPCAM, EPHB1, EPHB2, EPHB3, EPRS1, EPS8, ERBB3, ERC1, ERCC5, ERCC6, ERCC6L2, ERLIN2, ERP29, ESF1, ESPL1, ESRP2, ETV5, EWSR1, EXOC4, EXOC6, EXOSC3, EXOSC7, EXOSC9, EYA2, EZH2, F3, FABP3, FABP5, FABP7, FAM107B, FAM163B, FAM174A, FAM199X, FAM241A, FAM3C, FAM53A, FAM89A, FASTKD4, FAT1, FBLN1, FBXO5, FCF1, FDFT1, FDPS, FECH, FEN1, FERMT2, FEZF2, FGF18, FGF19, FGFR2, FGFR3, FGFRL1, FHL3, FHOD3, FIBIN, FILIP1, FKBP11, FKBP1A, FKBP1B, FKBP3, FKBP4, FKBP9, FN1, FNDC4, FOS, FOXA1, FOXA2, FRMD5, FRZB, FST, FSTL4, FTH1, FTSJ3, FUBP1, FUNDC1, FXYD6, FZD3, FZR1, G0S2, G2E3, GAD1, GAD2, GADD45A, GADD45G, GALNT1, GALNT2, GALNT3, GALNT6, GAPDH, GATA3, GBX2, GCN1, GCSH, GEMIN4, GEMIN5, GET4, GFPT2, GINS1, GIT1, GJA1, GJB1, GLB1L2, GLE1, GLG1, GLO1, GLRX3, GLRX5, GLT8D1, GMPS, GNAI1, GNAI3, GNB1, GNG2, GNL2, GNL3, GNPTAB, GOLT1B, GPATCH11, GPATCH4, GPC1, GPC3, GPM6B, GPR37, GREB1L, GRK4, GRP, GRPEL1, GSC, GSDME, GSE1, GSTA2, GTF2A1, GTF2A2, GTF2B, GTF2E2, GTF2F2, GTF2H1, GTPBP4, GTSE1, GTSF1, GXYLT2, H2AZ1, H2AZ2, H3-3B, H3-5, HABP4, HACD2, HACD3, HADH, HADHA, HADHB, HAPLN1, HAPLN3, HARS1, HAS2, HAUS1, HAUS2, HAUS3, HDAC11, HDAC2, HDAC4, HDGF, HDGFL3, HDLBP, HEBP1, HELLS, HERC2, HES1, HES4, HES5, HESX1, HEXIM1, HJURP, HK1, HM13, HMCN1, HMGB1, HMGB2, HMGB3, HMGCR, HMGN4, HMMR, HNRNPA1, HNRNPA2B1, HNRNPA3, HNRNPAB, HNRNPDL, HNRNPH2, HNRNPH3, HNRNPM, HNRNPR, HNRNPU, HOMER2, HOOK1, HOXA2, HOXB2, HP1BP3, HPCAL1, HPD, HPF1, HSBP1, HSD17B10, HSD17B4, HSD17B7, HSP90AA1, HSP90AB1, HSP90B1, HSPA4, HSPA5, HSPA8, HSPA9, HSPD1, HSPE1, HTRA1, HYLS1, HYOU1, IAH1, ICA1, ID1, ID2, ID3, ID4, IER3IP1, IFFO1, IFT20, IFT25, IFT74, IFT88, IGF1R, IGF2, IGF2BP2, IGF2BP3, IGFBP2, IGSF21, IL11RA, IL17RD, IL1RAP, IL6R, ILF3, ILK, IMPDH2, INCENP, INPP5A, INSIG1, INTS11, INTS13, IPO5, IRAK2, IRF6, IRX3, ISL1, ITGA1, ITGA6, ITGB1, ITGB5, ITGBL1, ITM2A, ITM2B, ITPA, JAGN1, JAM3, JARID2, JPH1, JPT1, JUN, KANK1, KCNAB1, KCNJ16, KCNJ2, KCNJ5, KCNK1, KCTD2, KDELR2, KDELR3, KDM3A, KDM5B, KGD4, KHDRBS1, KIAA0232, KIAA1143, KIF11, KIF14, KIF15, KIF18A, KIF1A, KIF21A, KIF21B, KIF23, KIF26A, KIF2A, KIF2C, KIF4A, KIFAP3, KIFBP, KLF12, KLHL24, KLHL36, KMT2E, KNSTRN, KPNA2, KPNA4, KRT14, KRT18, KRT19, KRT7, L3MBTL3, LAMA5, LAMB1, LAMP5, LAMTOR2, LAMTOR3, LAPTM4A, LAPTM4B, LARP4, LARP7, LAS1L, LASP1, LCMT1, LDHA, LDHB, LFNG, LGR4, LHFPL5, LIMA1, LIMD2, LIN28A, LIN28B, LIN7C, LINGO1, LLPH, LMAN1, LMAN2, LMF2, LMNB2, LMO1, LMO2, LMX1B, LPAR4, LPL, LRIG3, LRP11, LRPAP1, LRRC42, LRRC59, LRRC8B, LRRN1, LRRTM4, LSAMP, LSM12, LSM14A, LSM5, LSP1, LSS, LTF, LTO1, LUC7L2, LUC7L3, LUZP1, LYAR, LYN, LYPLAL1, LYRM7, LZTFL1, MACF1, MAD1L1, MAD2L1, MAEA, MAFA, MALSU1, MAN2B2, MANF, MAP1A, MAP1B, MAP1LC3C, MAP3K7, MAP7D3, MAPK1IP1L, MAPK6, MAPK8IP3, MAPKAPK2, MAPRE1, MARCKS, MARCKSL1, MATR3, MBD3, MBIP, MBTD1, MCAM, MCM2, MCM3, MCM4, MCM5, MCM6, MCU, MCUB, MDH2, MDK, MDM2, MDN1, MEAF6, MED14, MEIS1, MELK, MEOX1, MESD, METAP2, METRNL, METTL24, METTL5, METTL9, MFGE8, MGAT4A, MGAT5, MGST1, MIA3, MICAL3, MICOS10, MICOS13, MID1IP1, MIF, MIMS2, MIPOL1, MIS18A, MKRN1, MLEC, MLF1, MMAB, MMGT1, MNAT1, MOB1B, MOB3A, MOCS2, MOXD1, MPDZ, MPHOSPH10, MPHOSPH8, MPV17L2, MPZL3, MRAS, MRM2, MRPL12, MRPL13, MRPL17, MRPL19, MRPL21, MRPL24, MRPL27, MRPL28, MRPL32, MRPL35, MRPL41, MRPL42, MRPL45, MRPL50, MRPS11, MRPS12, MRPS14, MRPS22, MRPS27, MRPS31, MRPS33, MRPS5, MSH6, MSMO1, MSN, MSX1, MSX2, MT-ATP6, MT-CO1, MT-CO2, MT-CO3, MT-CYB, MT-ND1, MT-ND2, MT-ND3, MT-ND4, MT-ND4L, MT-ND5, MT-ND6, MTDH, MTFR2, MTIF2, MTIF3, MTREX, MTURN, MVD, MVK, MXD4, MYBBP1A, MYCBP2, MYCL, MYCN, MYG1, MYH9, MYL12A, MYL3, MYLIP, MYLK, MYO3A, NAE1, NAP1L1, NAP1L4, NARF, NASP, NAV2, NAV3, NAXD, NBEAL1, NCAM1, NCAPD3, NCAPG, NCAPG2, NCLN, NCS1, NDC80, NDE1, NDFIP1, NDNF, NDP, NDRG1, NDUFA13, NDUFA5, NDUFA8, NDUFAF2, NDUFAF4, NDUFB5, NDUFB9, NDUFS2, NDUFS4, NDUFS7, NEBL, NEK2, NET1, NETO2, NFASC, NHP2, NHSL1, NIFK, NIP7, NIPSNAP2, NKAIN4, NKD1, NKX2-1, NKX2-4, NKX6-2, NMD3, NME2, NMRK2, NMT1, NOB1, NOL10, NOL7, NOL9, NOLC1, NOP14, NOP56, NOP58, NOTCH1, NOTO, NOVA1, NPC2, NPL, NPM3, NPTX2, NR2F2, NREP, NRN1L, NRP1, NRXN1, NSA2, NSG1, NSG2, NT5C1A, NT5C3A, NT5DC2, NUAK1, NUBP1, NUCB2, NUCKS1, NUCLEOLIN, NUDC, NUDCD1, NUDCD3, NUDT1, NUDT16L1, NUDT21, NUF2, NUFIP1, NUMA1, NUP153, NUP37, NUP50, NUSAP1, NUTF2, ODF2, OFD1, OLA1, OLFM1, OLFML3, OLIG2, ONECUT1, OPTN, ORC1, ORC4, ORC6, OSBPL1A, OSBPL8, OSGEPL1, OSTC, OTX1, OTX2, OXSR1, P2RX4, P3H4, P4HA1, P4HB, PABPC1, PACSIN2, PAIP2B, PAK1, PAK1IP1, PAK3, PANK3, PARD3B, PARK7, PARP1, PARP16, PARS2, PAWR, PAX6, PAX7, PBK, PBX1, PBX3, PCF11, PCNA, PCNP, PCNT, PCSK5, PDAP1, PDCD4, PDE10A, PDE4B, PDGFA, PDIA3, PDIA4, PDIA5, PDIA6, PDK3, PDLIM1, PDZD11, PDZK1IP1, PDZRN3, PEPD, PES1, PFDN1, PFKP, PGAM1, PGAP2, PGD, PGM1, PGP, PGRMC1, PHACTR1, PHAX, PHB1, PHF12, PHF14, PHF20, PHF21A, PHKG1, PHLDA2, PHPT1, PHTF1, PIGK, PIK3C3, PINX1, PIP4P2, PITPNB, PITX1, PITX2, PKM, PKP4, PLCG1, PLCG2, PLCH1, PLCXD3, PLEKHA3, PLEKHB2, PLEKHO1, PLK1, PLOD1, PLPBP, PLPP1, PLXNB2, PMPCB, PNO1, PNRC1, PNRC2, PODXL, POLA1, POLE4, POLG2, POLR1B, POLR1C, POLR1D, POLR1E, POLR1F, POLR2E, POLR2F, POLR2K, POLR3A, POMC, POP5, POSTN, POU2F1, PPA1, PPAT, PPCS, PPDPF, PPHLN1, PPIA, PPIB, PPID, PPIG, PPIL1, PPIL3, PPIL4, PPM1B, PPM1D, PPP1CA, PPP1CB, PPP1CC, PPP1R17, PPP1R7, PPT1, PRDX1, PRDX4, PRICKLE1, PRKAG1, PRKCI, PRMT3, PRR5, PRRC2C, PRRX1, PRTG, PSAP, PSEN1, PSIP1, PSMA3, PSMA4, PSMA5, PSMA6, PSMA7, PSMB1, PSMC3, PSMC5, PSMD12, PSMD14, PSMD4, PSMF1, PSMG3, PTGR1, PTN, PTPRN2, PTRH2, PTS, PTTG2, PUM3, PUS1, PWP1, PXDN, QTMAN, RAB10, RAB11FIP4, RAB20, RAB36, RAB6A, RABGAP1, RABGGTB, RABIF, RACGAP1, RACK1, RAD21, RAD51B, RAMAC, RAN, RANBP1, RANGAP1, RARB, RARG, RARRES2, RASD1, RASGEF1B, RAX, RBBP4, RBBP5, RBL1, RBL2, RBM12B, RBM17, RBM19, RBM5, RBM8A, RBMS1, RCBTB1, RCL1, RCN2, RDH11, RDH5, RDX, REEP3, RERE, REXO1, RFC1, RFC2, RFFL, RFT1, RFXAP, RGN, RHOA, RHOB, RHOU, RIF1, RILPL1, RIMOC1, RIOK3, RIOX1, RNF166, RNF20, RNH1, ROBO2, RPA1, RPL10A, RPL11, RPL13, RPL14, RPL17, RPL21, RPL22L1, RPL27A, RPL29, RPL3, RPL32, RPL34, RPL36AL, RPL37, RPL38, RPL4, RPL6, RPL7A, RPL8, RPL9, RPLP0, RPLP1, RPN1, RPN2, RPRD1B, RPS10, RPS11, RPS12, RPS14, RPS15, RPS16, RPS19, RPS2, RPS21, RPS28, RPS3A, RPS4X, RPS6, RPS8, RPSA2, RPUSD2, RRBP1, RRM1, RRP15, RRP1B, RRS1, RSL1D1, RSL24D1, RSPO1, RSRP1, RTF1, RTF2, RTKN, RTN1, RTN4, RUVBL1, RWDD3, RWDD4, RYBP, S100A11, S100A6, SALL1, SALL4, SAP18, SAP30, SARNP, SASH1, SAT1, SAV1, SCAF11, SCD5, SCG5, SCGN, SDCBP, SDF2, SDF2L1, SDHAF4, SDK1, SDK2, SEC11A, SEC22B, SEC61A1, SEC61B, SEC61G, SEC62, SEC63, SECISBP2, SELENOK, SEM1, SEMA3F, SEMA5A, SENP8, SEPHS1, SERBP1, SERINC1, SERP1, SERPINE2, SERPINI1, SERTM1, SET, SETD2, SETD5, SF3B6, SFPQ, SFRP1, SFRP2, SFT2D1, SGF29, SGO1, SH3BGRL, SH3KBP1, SHH, SHISA2, SHTN1, SIL1, SIM1, SINHCAF, SIRT5, SIVA1, SIX1, SIX3, SIX6, SKA2, SKAP2, SKI, SKP1, SLBP, SLC14A1, SLC16A1, SLC16A3, SLC16A6, SLC16A9, SLC1A3, SLC25A15, SLC25A5, SLC25A6, SLC35B1, SLC38A6, SLC39A10, SLC39A6, SLC4A7, SLC66A2, SLC7A6OS, SLF2, SLIRP, SLK, SLX4IP, SMAD1, SMAP1, SMAP2, SMARCA2, SMARCA5, SMARCB1, SMARCE1, SMC2, SMC3, SMC4, SMC5, SMS, SMYD2, SNAP23, SNRNP27, SNRNP40, SNRPB2, SNRPD1, SNRPF, SNU13, SNW1, SOX13, SOX17, SOX21, SOX5, SOX8, SP5, SPAG9, SPAM1, SPARC, SPATA17, SPATS2, SPC25, SPCS3, SPDL1, SPOCK1, SPOCK3, SPON1, SPOUT1, SPPL3, SPSB1, SPTAN1, SPTBN1, SPTLC1, SQLE, SREK1IP1, SRFBP1, SRI, SRP14, SRP19, SRP54, SRP68, SRPK1, SRPK2, SRPRA, SRRM1, SRSF10, SRSF11, SRSF3, SRSF4, SRSF6, SRSF7, SSB, SSBP2, SSBP3, SSR1, SSR2, SSR3, SSRP1, SST, ST13, ST6GALNAC2, STARD3NL, STC2, STK38L, STMN1, STMN2, STON2, STOX2, STRA6, STX12, STX2, SUB1, SUCLG2, SUFU, SUGT1, SUMO2, SUMO3, SURF2, SURF6, SUV39H2, SYNCRIP, SYNE1, SYNE2, SYNGR2, SYT11, TACC3, TADA1, TADA2A, TAF15, TAGLN, TALDO1, TARS1, TAX1BP1, TBC1D19, TBC1D2, TBCA, TBL1X, TBP, TBX22, TCEA2, TCF12, TCF15, TCF7, TCF7L2, TCP1, TEN1, TERF1, TEX10, TFAM, TFAP2A, TFAP2C, TFDP2, TGFB2, TGIF1, TGS1, THG1L, THOC2, THOC3, THOC7, THPO, THRAP3, THUMPD3, TIAM2, TIMM10, TIMP3, TIPE1, TJP1, TK1, TKT, TLE1, TLK1, TM7SF2, TMCO1, TMED1, TMED10, TMED7, TMEFF2, TMEM131, TMEM14A, TMEM167A, TMEM18, TMEM192, TMEM223, TMEM263, TMEM267, TMEM50A, TMEM87A, TMOD3, TMPO, TMSB15B, TMSB4X, TNFAIP2, TNFRSF19, TNFSF10, TNNC1, TOMM22, TOMM70, TOP1, TOP2A, TOX, TOX2, TP53BP2, TP53I11, TPI1, TPM1, TPM3, TPR, TPT1, TPX2, TRABD2B, TRAIP, TRANK1, TRARG1, TRDMT1, TRIM24, TRIM59, TRIM71, TRIP13, TRMT1L, TRMT2A, TRNT1, TRPC4, TSLIG3B, TSN, TSPAN13, TSPAN14, TSPAN18, TSPAN3, TSPAN6, TTC1, TTC13, TTC31, TTC39A, TTK, TTYH3, TUBA1A, TUBA1B, TUBA3E, TUBB, TUBB2B, TUBB4B, TUBG1, TUBGCP5, TUSC3, TUT7, TWF1, TWIST1, TWNK, TXN, TXNDC12, TXNDC15, U2AF1, U2AF2, U2SURP, UACA, UBA2, UBB, UBC, UBE2C, UBE2D3, UBE2E1, UBE2E2, UBE2E3, UBE2H, UBE2T, UBE4B, UBLCP1, UBR7, UBTF, UCHL3, UCK2, UGP2, UHRF1, UNC50, UNC5B, UNG, UPF3B, UPK1B, UPRT, UQCC5, UQCRB, UQCRH, UQCRQ, URM1, USP3, USP44, USP47, UTP11, UTP15, UTP18, UTP3, UTP6, UTRN, UXS1, VAPA, VAPB, VAV3, VCAN, VCP, VDAC2, VDAC3, VEGFA, VIM, VLDLR, VPS26C, VPS29, VPS41, VSTM2L, VTN, WDFY3, WDR1, WDR18, WDR3, WDR36, WDR55, WDR76, WDR77, WDR82, WFDC2, WLS, WNT5B, WNT8A, WWC2, XPA, XYLT1, YAF2, YBX1, YES1, YPEL1, YRDC, YTHDC1, YWHAE, YWHAH, YWHAQ, ZBTB1, ZC3H18, ZC3H3, ZC3H6, ZC3H7A, ZCCHC13, ZCCHC24, ZEB2, ZFYVE19, ZIC5, ZMAT2, ZMPSTE24, ZNF148, ZNF318, ZNF326, ZNF385C, ZNF423, ZNF516, ZNF521, ZNF593, ZNF618, ZNF706, ZNF821, ZRANB2, ZYX
Column: NIHMS1772774-supplement-2.xlsx-TableS1-HH8-gene
Caption: pathway components (BMP2), hypothalamic hormones (SST/POMC), and other categories of genes (OLFML3/CA2/NOV) (Figure S2A; **Table S1**)

Paper: PMC8918062 (part 1 of 3)
